Gene lists read by software from the paper's tables and supplementary files (Rummagene). Names were converted to human gene symbols, whatever the organism studied; row order is not kept.

Genes (9): TNFRSF11B TNFSF11 SNAI1 CD44 TWIST1 GAPDH MYOF PROM1 RUNX2
Column: v1.xml-Table_1-Canine_Primers

Paper: PMC7291846
